Paper: PMC10932354
Gene lists read by software from the paper's tables and supplementary files (Rummagene). Names were converted to human gene symbols, whatever the organism studied; row order is not kept.

Column: ijms-25-02925.nxml-Table_1-Cytokine
Genes (9): CCL1, IL6, CCL18, CCL2, IL13, CXCL12, CSF1, IL10, CCL20
